Paper: PMC11954299
Gene lists read by software from the paper's tables and supplementary files (Rummagene). Names were converted to human gene symbols, whatever the organism studied; row order is not kept.

Column: 12935_2025_3714_MOESM1_ESM.docx-0-Target
Genes (12): BCL11B, FBXL17, JPH1, CAPZA1, SP4, TGFBR3, ONECUT2, ITGA7, TNRC6B, HCFC2, GAPDH, KPNA1
